Paper: PMC10557631 (part 3 of 6)
Source: Rummagene, which extracts columns of genes from supplementary tables. Genes are given as human symbols even where the study used another organism, and not in the table's order.

Column: media-1.xlsx-TableS8_-_TableS8_Gene_module_l-Unnamed_14
Caption: From 11 marmosets (**TableS1**)
Genes (402): ABHD1 ABHD3 ABRAXAS2 ACD ACO1 ACVR1C ADAM32 AFF1 AHCTF1 AIFM2 AIPL1 ALYREF ANGPTL6 ANKLE2 ANO3 ANO8 AP2M1 AP4M1 APAF1 APOBEC2 AQP11 ARHGEF39 ARID5A ARMC5 ASCC2 ASF1B ASPM ASTE1 ATAD2 ATP2C2 AURKB BAD BARD1 BBS4 BCL10 BCL3 BIRC5 BKGD BPI BRCA1 BUB1 BUD23 C10orf143 C11orf91 C16orf46 C1GALT1C1 C5orf22 CA12 CAPN9 CARS1 CBR1 CCDC14 CCDC24 CCDC61 CCDC68 CCNB1 CCNB2 CCNG2 CDC20 CDC25B CDC6 CDCA2 CDCA3 CDK9 CDKN2C CDKN3 CDT1 CENPE CENPH CENPK CENPM CENPN CENPT CENPU CENPW CEP55 CHAF1A CHAF1B CHMP3 CHMP4A CHPF2 CHST7 CLDND2 CLEC5A CLINT1 CMC1 CMC4 CNOT1 CNPPD1 COG7 COL9A2 COPB2 COXFA4L3 CPA5 CPT1B CRLF3 CRNKL1 CRY1 CSNK2A2 CTDP1 CTXND2 CXorf38 CYB561D2 CYB5R2 CYP2R1 DAB2 DCAF12 DCAF15 DCPS DCTD DDX51 DEK DEPDC1B DGKH DHDDS DLGAP5 DNAJC2 DPH5 DRC11 DRC4 DTD2 DTL DUSP19 DYNLT2 DYRK3 E2F2 E2F7 ECHDC2 ECT2 EDDM3B EHD4 EIF1AX ELFN2 ELP2 EMC3 EPCIP ERCC6 ERI1 ERI3 ERN1 ERP29 ESCO2 ESPL1 ETFA EVA1B EXD3 EZH2 F8 FAM120C FAM131C FAM135B FANCD2 FBXL14 FBXO2 FBXO31 FBXO38 FBXO40 FBXO5 FCER2 FOSL1 FOXM1 FUT9 GAA GANAB GASK1B GFUS GINM1 GINS2 GLRA2 GMNN GMPS GNL1 GPN2 GSTO2 GTF2F1 GTSE1 H1-5 H2AC21 HACL2 HAUS8 HBP1 HCN1 HEXD HJURP HMGB2 HMMR HNMT HNRNPU HSD11B1L HUNK HYOU1 IER5L INPP4B IRF3 ITGB8 ITPKB ITPR3 KATNA1 KIF11 KIF20A KIFC1 KLHL36 KNL1 KNSTRN LARP4 LENG8 LMCD1 LMNB2 LRRC14 LRRC24 MAD2L1 MAML1 MCM2 MCM4 MCM7 MELK MFSD12 MIB1 MISP3 MND1 MRPL10 MSH6 MTFR2 MVB12A MXD3 MYBL2 MYO1C MYO7A NAPSA NARF NCAPG NCAPG2 NDC80 NDUFB10 NDUFS1 NEK2 NEMP1 NEURL2 NMB NPB NRDC NUDT19 NUF2 NUP133 NUP155 NUP62CL NUP93 ODF2 ORAI2 P2RY11 PAFAH1B3 PAK5 PAN3 PANX2 PARP4 PARPBP PBK PCNA PCYT1B PDCL PDE6A PGAM2 PIAS4 PKD2L2 PKP3 PLEKHH3 PLK1 PLK4 PLPP4 PLRG1 POC1A POLR2H POLR2I POMP PPIL1 PPM1N PPP2R3A PRKDC PRSS56 PSAP PSRC1 PTCH2 PTK2 PTTG1 R3HDM2 RAB33B RACGAP1 RAD18 RAD54L RARS1 RB1 RBBP8 RBL1 RCOR1 RDM1 REEP4 REL REV1 REXO2 RFESD RFXANK RHEB RHOBTB3 RHPN1 RIPK2 RNASE10 RNASEH2A RNF139 RNF144B RNPS1 ROM1 RPS6KB2 RRM1 RTKN2 RTN4RL1 RUNDC3B RXRA SANBR SAP30 SART1 SCRG1 SEC13 SELPLG SF3B4 SH2B2 SH2D1A SH3PXD2A SH3TC1 SHC4 SHCBP1 SLC16A3 SLC25A45 SLC35A2 SLC38A9 SLC39A2 SLC39A4 SLC61A1 SLC7A4 SMARCAL1 SMC2 SMC4 SNRNP48 SNRPD3 SPC24 SPC25 SPDL1 SREBF1 SS18 STIL STK38 STT3B SUV39H1 TDP1 TEDC2 TEX264 TEX30 TFDP1 TLL2 TMC7 TMEM240 TMEM38B TMEM71 TMPO TP53 TP53I11 TRA2B TRAPPC1 TRIM38 TRIP10 TRIP13 TROAP TYMS UBE2E1 UBE2T UBE3D UBFD1 UPRT VEZF1 VIRMA WASHC5 WDR20 WDR89 WDR91 WDSUB1 ZC2HC1C ZCRB1 ZDHHC21 ZFYVE19 ZGRF1 ZMYND15 ZNF160 ZNF311 ZNF444 ZNF540 ZNF576 ZNF598 ZNF639 ZNF655 ZSCAN29 ZW10 ZWILCH ZWINT

Column: media-1.xlsx-TableS8_-_TableS8_Gene_module_l-Unnamed_15
Caption: From 11 marmosets (**TableS1**)
Genes (283): ABCF3 ACAA2 ACP5 AGTRAP AIF1 AIM2 AIMP2 ALOX5AP ANXA2R APEX1 APOA2 APOBEC3H APRT ARHGAP9 ARPC1B ARRDC3 ATG16L2 ATP6AP1 ATP6V0B ATP8A2 B2M B3GALT4 B3GAT3 BAX BCL2A1 BST2 BTBD7 C15orf61 C1QC C21orf58 C8orf33 CALHM4 CASP1 CASR CCR5 CCT4 CD163 CD33 CD48 CD6 CDC26 CEBPD CERS4 CIB1 CINP CLEC10A CLEC4E CLTA CMC2 COA1 COBL COQ7 CORO1B CREB3L4 CREG1 CSF3R CTBS CTTNBP2 CYP27A1 CYTH1 DBNL DCSTAMP DENND1C DENND6B DHRS7 DNASE2B DOCK11 DRC2 DYDC2 ECEL1 EEF2 EIF2S2 EIF3F EIF3M ELL EMC7 EXO5 FANCB FCER1G FCGRT FCRLA FUCA2 FUOM FXYD5 GCHFR GDF15 GIGYF2 GIMAP2 GLA GLMP GLT8D1 GNL3L GON7 GPAT2 GPX4 GRN GUSB H2AC25 H2AZ2 HACD4 HENMT1 HEXB HLA-DOA HPSE HSBP1L1 HSP90B1 HSPA5 HTT IDI1 IFI30 IFI6 IGSF22 IL18 ILF2 ITGB2 ITIH6 ITM2B KCTD5 KMO KRT10 LACTB LAMTOR4 LBHD1 LGALS3 LRPAP1 LRRC25 LSM10 LSM8 LST1 LY96 LYL1 LZIC MAGOH MASP2 MAT2A MESP1 METRNL MGAT1 MGP MGST1 MLANA MMP10 MOGS MRPL18 MRPL44 MRPS12 MRPS18A MTFP1 NCBP2 NCLN NDUFC1 NEU1 NME4 NME6 NMI NOB1 NRROS NT5DC2 NUDT2 NUDT9 NUPR1 OAZ1 OST4 OSTF1 P4HB PAGR1 PAQR7 PCBD1 PCK2 PDIA3 PDK4 PFN1 PHF1 PIERCE2 PIGBOS1 PIGP PIGX PIGZ PLAAT3 PLAUR PLBD1 PLD3 PLP2 PNLDC1 POLR1H POP5 PPIB PPP1R14B PRDX1 PRDX3 PRLH PSENEN PSMA5 PSME1 PSMG3 PTRHD1 RACK1 RANBP17 RBM8A RBP4 RGL2 RILP RIT1 RNASE1 RNASE6 RPAIN RPS13 RPS2 RPS25 RPS27L S100Z SAT2 SCAMP3 SELENOH SF3B5 SH3BGRL3 SH3BP1 SLC15A3 SLC20A1 SLC25A6 SLC50A1 SLC7A7 SMDT1 SMIM10L1 SMIM19 SNN SNUPN SNX17 SPI1 SPP1 SSBP1 SSNA1 STAG1 STT3A SUPT4H1 SVBP SYNGR2 SYNJ2BP TAF12 TALDO1 TDRD6 TEP1 TLR1 TMEM121 TMEM176A TMEM176B TMEM248 TMEM59 TMEM60 TMPRSS2 TMSB10 TMSB4X TNFRSF4 TNFSF12 TNFSF13 TOMM20 TPRA1 TRAPPC6A TRIM13 TRIM50 TRMT44 TXN TXNDC17 TYROBP UCP2 UNC13D UNC79 UQCC5 VAMP8 VEGFB VIM VNN1 YBX1 ZAP70 ZDHHC12 ZMAT5 ZNF296 ZNF567 ZNF596 ZNF706 ZNHIT1 ZSWIM7 ZYX

Column: media-1.xlsx-TableS8_-_TableS8_Gene_module_l-Unnamed_16
Caption: From 11 marmosets (**TableS1**)
Genes (336): ABCA2 ABHD17B ABHD17C ACSS1 ADAM19 ADAMTS4 ADD3 ADGRA3 ADIPOR1 ADIPOR2 AGFG2 AGT AHNAK ALDH1A1 AMOT ANGPTL1 ANKRD40 ANLN ANOS1 ANTXR1 APBB1 APC2 APIP APLP1 AQP4 ARHGAP21 ARHGAP5 ARHGEF1 ARHGEF10 ATP1A4 BCAN BCAS1 BDH2 BMPR1B BOC BOP1 BTD C1GALT1 C1orf198 C2orf72 CA14 CA2 CAGE1 CARNS1 CCDC190 CCNY CDC42EP1 CEP170 CERS2 CITED1 CKB CLASP2 CLDND1 CLIP4 CNTFR CNTN1 COG2 CPE CPEB2 CSAD CSPG5 CXCL14 CYP2J2 DBT DBX2 DDAH1 DENND5A DEPDC7 DGLUCY DNAJB9 DNM2 DOCK5 DPT DPYSL2 DUSP10 DYSF EDIL3 EFCAB14 EFHD1 EMX2 ENPP4 ENPP5 ENTREP1 EPDR1 EPHB1 EPHX1 ERAL1 ETV4 EVA1C FADS2 FAM171A1 FAM222A FARP1 FGF1 FGFR2 FHL1 FMN2 FMNL2 FNBP1 FNTA FOLH1 FRYL FSCN1 GAL3ST1 GET4 GIPC1 GOLGA7 GOLIM4 GPBP1L1 GPC4 GPM6A GPM6B GPR143 GPR37L1 GPRC5B GPRC5C GRB10 GRM3 GSTM3 GSX2 H1-2 HDAC11 HEPACAM HEPH HHATL HSD11B1 HSD17B2 HSPB8 HTRA1 HYCC1 HYI IGFBP5 IL1RAP INSR IPO13 ITCH ITM2C ITPRID2 JAM3 KCNIP3 KLF15 KLHL4 KLHL42 LAMP2 LANCL1 LCAT LDLRAD3 LFNG LGI3 LGR4 LHX2 LIPE LIPG LIPH LIX1 LMOD1 LPAR1 LPAR3 LUZP2 LZTS2 MAG MAGT1 MAOA MAP3K5 MAP7 MAP7D1 MARK3 MBNL2 MBP MEGF10 MGLL MLC1 MMRN1 MOG MOXD1 MSI1 MTHFD1L MTMR10 MTUS1 MYBPC1 MYBPHL MYO10 MYOC NADK2 NCAM1 NCAN NCKAP5L NDE1 NDP NEO1 NIPAL4 NKX2-2 NKX6-2 NMRAL1 NQO1 NR2E1 NTRK2 OSGIN2 PAFAH1B2 PAMR1 PARVA PCBP4 PDE6G PDGFA PEX11G PICALM PIGT PIP4K2A PLD1 PLEKHB1 PLIN3 PLLP PLP1 PLXNB1 PLXNB3 PMP22 PPM1F PPP1R14A PPP2R2A PPP2R5A PRR5L PRX PSD2 PTCH1 PTP4A1 PTP4A2 PYGM QDPR QKI RAPGEF5 RARRES2 RAVER2 RCAN2 RCN2 RDX REEP3 RERG RFTN2 RFX4 RGR RNF146 RNF220 RPS6KA2 SALL2 SARDH SASH1 SAXO5 SCD5 SCG3 SDS SEC11C SECISBP2L SEMA3B SEPTIN7 SEPTIN8 SERINC5 SFXN5 SGK1 SGK3 SH3GL3 SH3KBP1 SHISA4 SIDT2 SLAIN1 SLC12A2 SLC13A5 SLC15A2 SLC16A1 SLC1A2 SLC1A4 SLC22A4 SLC38A3 SLC41A1 SLC44A1 SLC45A3 SLC4A4 SLC5A11 SLC66A3 SMARCA5 SMO SMOX SMYD3 SNTA1 SORT1 SOX10 SOX9 SPARC SPART SRCIN1 SRI SSPN ST18 ST8SIA5 STK38L STK39 STOM STXBP3 SUCO SYNJ2 SYT11 TAB1 TACR3 TAFA5 TBL1X TECR TF TGFA TMCC2 TMEM144 TMEM182 TMEM184B TMEM47 TMEM53 TMEM98 TPRN TRIM2 TRPC7 TST TTLL11 TTYH1 TTYH2 TUBB4A UGT8 UNC5B USP54 VANGL2 WIPF1 WLS YPEL1 YWHAQ ZBTB17 ZBTB47 ZCCHC24 ZEB1 ZNF3 ZNF423

Column: media-1.xlsx-TableS8_-_TableS8_Gene_module_l-Unnamed_17
Caption: From 11 marmosets (**TableS1**)
Genes (303): ABCB9 ABHD14A ABHD18 ACTRT3 ACVR2A ADRB2 AGR2 AKAP12 AKAP3 ANKRD13C AP2A2 AP5M1 ARHGAP28 ARHGAP39 ARID4B ARL6IP6 ARSJ ATL3 ATP13A4 ATP8B2 ATP9A B3GALNT2 BAALC BLMH BMP6 BTAF1 C8orf88 C9orf50 CAMKMT CAPN7 CARF CASP9 CASTOR1 CCDC93 CCER2 CDC7 CEP164 CEP350 CEP85L CFAP99 CHFR CHRNB3 CKM CLEC16A CLHC1 CLTCL1 CNOT2 CNTN2 COG6 COL25A1 COX16 CPLANE1 CPM CPSF2 CYLD CYP4X1 DCAF1 DCBLD2 DDO DDX10 DEDD DEF6 DENND4C DHRS7B DHX35 DIAPH2 DIS3L2 DNAJC4 DOCK1 DOK6 DPY19L1 DUOX2 DUSP15 DYNC1LI1 EDA EEF1AKMT2 EEFSEC EIF2AK1 ELAVL4 ENPEP EPHA4 ETV1 EWSR1 EXOC2 EXOC3L1 FANK1 FASTKD3 FBXL5 FBXL7 FBXO21 FGGY FIP1L1 FKBP5 FKTN FREM1 FRRS1L FYB1 GABPB2 GABRA2 GALNT1 GALNT11 GINS4 GKAP1 GM2A GPHN GPR155 GRM8 GZMM H1-4 HCFC2 HDHD2 HDX HELB HHIP HIRIP3 HOMER1 HTR1D HTR4 HYCC2 IFT88 IGF1R IGHMBP2 IKBIP INTS6 ITGBL1 ITIH5 ITPRID1 JMJD7 JPH2 KCNK13 KDM1B KIF20B KIF3C KLHL20 L3MBTL2 L3MBTL4 LARP1 LMBR1 LMX1A LRP8 LRRC1 LTBP1 MACROH2A1 MALRD1 MAPRE1 MAPRE2 MB21D2 MCCC1 MGA MICU1 MLEC MOGAT1 MOSPD2 MRPL54 MSANTD2 MSI2 MSL2 MTF2 MTOR MTR MTRFR MYCBPAP MYO18A NARS1 NCKAP1 NIFK NOL4L NPAT NPHP4 NPLOC4 NRG2 NT5C NUGGC NYAP2 OCA2 ORC6 OSBPL10 OTUD7B PACRGL PBX1 PDE7A PDZD8 PGBD2 PGF PHF3 PIAS1 PIP5K1A PITPNM3 PLCL2 POLD3 POLG POLH POU6F1 PPIL4 PPP1R11 PPP1R1C PPP1R42 PPP1R8 PPP2CA PPP3CC PSMD12 PUS10 PWWP2A PYGB RABEP1 RANBP9 RARS2 RASA1 RASA2 RBKS RBM41 RBMS2 RBMS3 RGS17 RMC1 RNF212B RNF214 RNLS RPAP2 RPF1 RPS6KC1 RSF1 SAMD14 SEL1L SENP7 SEPTIN9 SEZ6 SH3TC2 SIGLEC1 SLC23A2 SLC25A41 SLC30A9 SLC4A8 SMARCAD1 SNX29 SPAG1 SPAST SPECC1 SPEN SPIRE1 SREBF2 SRGAP1 ST3GAL6 STRN STX4 SYAP1 SYT6 TACC1 TBL1XR1 TBL2 TCAF1 TCERG1 TFB1M TFCP2 TGFBRAP1 THAP6 TIAM1 TMEM135 TMEM44 TNKS2 TNNI3 TNPO3 TOP2B TP53BP1 TRAFD1 TRIM71 TRIQK TTC39B TTI2 TUT7 TXLNG TYK2 UACA UBE2J2 UBR1 UBR3 UBXN7 UPF3A URGCP USP1 USP16 UTP23 VEZT WASF1 WDHD1 WDR25 WDR59 XRN1 YARS1 YLPM1 YWHAH YY1 ZCCHC8 ZMPSTE24 ZNF148 ZNF197 ZNF234 ZNF470 ZNF518B ZNF608 ZNF681 ZNF8 ZSCAN16

Column: media-1.xlsx-TableS8_-_TableS8_Gene_module_l-Unnamed_18
Caption: From 11 marmosets (**TableS1**)
Genes (259): A2ML1 ABCA4 ACP3 ACSS3 ADPRS AGRN AHCYL2 AIFM3 AK1 AK8 ALDH3A1 ANKUB1 ARHGAP18 ARMC3 ARMH1 ATP2B3 ATP7B B3GNT4 BEST4 BMP4 BPIFB6 C16orf86 C1QTNF5 C1R C1orf141 C1orf87 C22orf15 C6orf15 C7orf57 CABCOCO1 CACNA2D4 CALML4 CAPSL CATIP CCDC157 CCDC180 CCDC181 CCDC188 CCDC33 CCDC60 CCDC78 CCNA1 CCNO CDC20B CDH3 CDHR4 CDR2 CDS1 CEP126 CETP CFAP100 CFAP107 CFAP144 CFAP251 CFAP276 CFAP299 CFAP300 CFAP43 CFAP44 CFAP45 CFAP52 CFAP57 CFAP69 CFAP77 CFAP90 CFAP96 CIMIP6 CLDN1 CLDN19 CLDN2 CLEC3B CLIC6 CLUL1 CNFN COL4A3 COPZ2 CRB2 CRISP3 CRLF1 CST3 CYB561 CYP8B1 DAW1 DEUP1 DHRS7C DLX3 DNAAF11 DNAH1 DNAH2 DNAH6 DNAH9 DNAI1 DNAI2 DNAI3 DNAI4 DNAJB13 DNALI1 DRC1 DRC10 DRC3 DRD4 DTHD1 DYNLRB2 ECT2L EFHB EHF ENO4 ERICH3 EZR FAM181A FAM221B FAM227A FBLN1 FBP2 FLACC1 FLNB FOXJ1 FREM2 GALNT10 GAS6 GPR87 GPX8 GULP1 HIPK1 HMGN5 HOATZ HTR2C HYDIN IFT56 IFTAP IGF2 IGFBP7 IL16 IL1R1 IMPA2 IQANK1 KCNJ13 KIAA2012 KIF12 KIF19 KL KLK5 KRT82 LCA5L LKAAEAR1 LRGUK LRIG3 LRP2 LRRC18 LRRC23 LRRC36 LRRC46 LRRC71 LRRIQ1 MAPK15 MARCHF10 MARVELD3 MDFIC MFRP MORN5 MOSPD1 MYLK2 NECTIN4 NPHS2 ODAD2 OMD OSCP1 PCNX4 PGCKA1 PIERCE1 PIP5K1B PLEKHG7 PLOD2 PPIL6 PRDM16 PRLR PRSS12 QTRT1 RBP1 RDH10 RESP18 RIBC2 RIPK4 RNF32 ROPN1L RP1 RSPH1 RSPH14 RSPH9 RUVBL1 S100A2 SAXO2 SAXO4 SELENBP1 SERPINF1 SERPINI2 SFRP1 SFRP5 SLC13A4 SLC16A11 SLC16A12 SLC19A1 SLC22A8 SLC2A12 SLC39A12 SLC4A2 SLCO1C1 SMIM22 SMOC2 SMPD2 SMPDL3B SNTB1 SOSTDC1 SPA17 SPACA9 SPAG6 SPAG8 SPATA18 SPEF2 SPMIP6 ST6GALNAC2 STMND1 STPG1 TACC2 TBX1 TC2N TCN1 TEKT1 TERT TMEM212 TMEM232 TMEM238 TMEM88 TMEM89 TMPRSS5 TOGARAM2 TP73 TRPM3 TRPV4 TSGA10 TSKS TSNAXIP1 TSPAN10 TTC29 TTR UBXN11 UGT3A2 UNC119B VCF2 VWA5B1 WDR38 WDR49 WDR54 WDR93 WWC1 ZBBX ZMYND10 ZMYND12 ZSCAN10

Column: media-1.xlsx-TableS8_-_TableS8_Gene_module_l-Unnamed_19
Caption: From 11 marmosets (**TableS1**)
Genes (230): ABCC4 ABHD16A ADH5 AGBL3 AMZ2 ANGPTL4 ANKRA2 ANKRD16 ANKRD66 ANXA10 AP3M1 ARAP3 ARHGAP12 ARHGEF10L ART3 ASNSD1 BCL2L15 BDH1 BEST1 BEST3 BLOC1S3 BPIFB4 C3orf49 C5orf58 C9orf43 CALCRL CBLL1 CCDC138 CCDC158 CCDC22 CCNI CCNK CDC45 CDH7 CENPP CEP78 CEP95 CEP97 CFAP73 CHST11 CHST9 CIMAP3 COG3 COL4A5 COL5A3 COMMD2 COX10 CST7 CTLA4 DCAF5 DDC DERL2 DNAJC1 DOCK7 E4F1 EIF2S1 ELK1 EME1 EML6 ENKD1 EPB41L3 EPB41L4A EPS8 ESYT1 ETV3 EVC FAAH2 FAAP100 FAM149B1 FAM186B FAXC FGD6 FLAD1 FRMPD2 GID4 GLG1 GPATCH1 GRIK3 GRTP1 GRXCR2 GSE1 GSTZ1 GTF2B HSPA4 HSPB3 HYKK IDH2 IFT38 IL6 IMPDH2 INF2 ING3 INTS6L ITPKC KCNK4 KDM3A KDM8 KIF21B KLHDC2 LCK LOX LRCH4 LRRC42 LRRC75B MACROD1 MAGIX MAMSTR MECOM MICOS13 MMP19 MORN1 MPPED2 MS4A4A MSH2 MTIF2 MYH7B N4BP2L1 NBEAL2 NCOR1 NDST1 NDUFAF2 NECAB1 NOP58 NUDT15 NUDT7 NUP205 OPHN1 OXNAD1 P4HA3 PAAF1 PAF1 PAK4 PARD6B PARVB PGLS PIGN PKN2 PLCE1 PMP2 PMVK POLR2L POLR3K POLRMT POPDC2 PPM1H PPTC7 PRADC1 PRDM4 PRKRIP1 PRPF40A PRRC1 PTPN7 QNG1 RAB38 RASIP1 RBM38 RBM39 RDH11 RHBDD1 RNF175 RPS19BP1 RPS27A RRP1B RTP4 SAXO1 SCCPDH SEC16B SEL1L2 SERPINB8 SGF29 SHISA2 SIAE SIRT7 SLC16A13 SLC26A6 SLC35A5 SLC8B1 SNU13 SNX20 SNX25 SOBP SOX18 SPAG16 SPMIP4 SPNS1 SPNS2 SRP9 STX16 STXBP4 STYXL1 SUMO2 TAF7 TBCD TCF15 TCP11L2 TEKT4 TIMM17A TIPARP TKFC TMEM169 TMEM97 TPGS1 TPPP2 TRABD2A TRAM2 TRPM1 TSPAN3 TTC16 TTLL1 TXNL1 UBE2L6 VPS29 VPS39 VRK1 WDR4 WDR43 YES1 ZC3H18 ZNF16 ZNF175 ZNF227 ZNF273 ZNF326 ZNF346 ZNF513 ZNF529 ZNF554 ZNF777 ZNF791 ZRANB2

Column: media-1.xlsx-TableS8_-_TableS8_Gene_module_l-Unnamed_20
Caption: From 11 marmosets (**TableS1**)
Genes (226): AAGAB ABCA7 ABCB10 ACBD3 ACTR6 ADAMTS14 ANKRD17 AQP8 ARB2A ARFGEF2 ARHGAP31 ARNT ASAP1 ASB3 ASB5 ASB9 BCL2L13 BDP1 BGLAP BIRC2 BNC2 BNIP3L BPNT2 BRWD1 BSN BTN2A1 C1orf50 CACNA1D CATSPERE CCDC15 CCDC175 CCDC91 CD86 CEBPZOS CENPB CEP83 CHEK1 CLCN3 CLP1 CNBD2 COL11A1 COL12A1 COL5A2 COL9A1 COPS4 CORO6 CPD CROCC CTSS CTSV CYTH3 DBR1 DCP1A DDX23 DENND11 DPY19L4 DSCAML1 DUSP16 EMILIN1 ENPP1 ERBB3 EZH1 FAHD2A FAM120B FAM149A FBN2 FBXO17 FBXO4 FKBP6 FLVCR2 FYB2 FZD9 GAB2 GAPVD1 GBE1 GFOD1 GOLGA5 GORASP2 GPATCH4 GPR180 GSTK1 GTPBP3 HAS3 HAVCR2 HECW2 HELQ HERC1 HIVEP3 HNRNPC ICA1L IL10RA IMP4 IMPG1 ING5 INTS7 IRAK3 IRF9 ITGA7 ITK JPH3 KATNBL1 KCNH8 KCTD10 KIAA1328 KLF8 KLHL33 KSR1 LAMA3 LDLR LHCGR LIPT2 LMTK1 LONRF2 LRBA LRP6 LRRC4C MAPK7 MARCHF3 MEF2B MEIS1 METTL1 METTL23 METTL4 MMP16 MRPS30 MRPS31 MRTFB NBEAL1 NCKAP1L NCKAP5 NMT2 NOTCH2 NPSR1 NRP1 NSUN4 NT5C1A NUDCD2 OIP5 OSCAR PADI2 PBXIP1 PCMTD1 PHF21B PIGK PLXND1 PPM1D PRKCE PRPF4 PRRC2C PTPA PUS3 PUS7L PYHIN1 RAB11FIP2 RALB RAPGEF3 RNF157 RNF25 RP9 RSBN1L RYR3 SARM1 SCARB2 SCGN SCYL3 SDC1 SEC22A SENP2 SETD4 SH2D3C SHOC2 SIMC1 SIRT2 SLC16A14 SLC25A28 SLC30A7 SLC35F4 SLC35F5 SLC7A14 SMC1A SMPD1 SNAPC3 SPATA6 SPTLC2 SPTLC3 STEAP3 STYX SUPT16H SVIP SYNCRIP SYTL4 TBC1D14 TBR1 TEK TENT4A TFF3 TIPIN TLR7 TMEM170B TMEM39B TMEM63A TMEM9B TOM1L1 TOP3B TRAPPC6B TTLL5 UBE2E2 UCK1 UFD1 UIMC1 USP3 UVRAG VWCE WASF2 WDR73 WIZ XPR1 ZBED5 ZBP1 ZBTB16 ZNF232 ZNF398 ZNF613 ZNF704 ZNF766 ZSCAN25

Column: media-1.xlsx-TableS8_-_TableS8_Gene_module_l-Unnamed_21
Caption: From 11 marmosets (**TableS1**)
Genes (228): ADARB2 ADCY1 ADCY2 ADGRB3 ADGRL3 AFF3 AGBL4 AHI1 AP1G1 APBA2 ARHGAP10 ARHGAP32 ARK2C ARMH4 ASIC2 BCL11A BICDL1 BRINP1 BRINP3 CABLES2 CACNA1C CACNG3 CADM2 CADPS CAMK4 CARMIL1 CASQ2 CAV3 CCSER1 CDH13 CDH18 CDH9 CELF2 CHRM2 CHSY3 CLSTN2 CLVS2 CNTN4 CNTN5 CNTNAP1 CNTNAP5 CPEB4 CRACDL CSMD1 CSMD3 CTDSPL CTNNA2 CTNNAL1 DCC DESI1 DESI2 DLGAP1 DLGAP2 DMD DMTN DNM1 DPP10 DRC8 DSCAM EHD3 ELAVL2 ENC1 EPHA6 EPM2A ERC2 FAT3 FBXO41 FGF14 FLYWCH1 FMN1 FOXP2 FRMD4A FRMPD4 GABRA4 GABRB1 GABRB2 GABRB3 GALNT13 GALNTL6 GLIS1 GPR137C GRIA2 GRIN2A GRIN2B GRIP1 GRM5 GRM7 GTF2IRD1 HMCN1 HS3ST4 HS6ST3 INPP4A IQCJ ITPRIPL1 KAZN KCNAB1 KCNB2 KCND2 KCND3 KCNH4 KCNH5 KCNH7 KCNIP4 KCNJ3 KCNK10 KCNQ3 KCNQ5 KCTD16 KHDRBS2 KHDRBS3 KIAA1549L KIF26B KIF3A KIRREL3 KSR2 LARGE1 LHFPL6 LIN7A LMO7 LNX1 LRP1B LRRC7 LRRTM3 LRRTM4 LSAMP MAGI1 MAP3K21 MAP3K9 MCF2L2 MCTP1 MDGA2 ME1 MEF2C MEOX2 MGAT5B MPPED1 MTUS2 MYSM1 NALF1 NAV3 NBEA NEGR1 NEK10 NETO1 NEURL1 NMNAT2 NOL4 NPFFR2 NRG1 NRG3 NRXN1 NRXN3 NWD1 OLFM3 OPCML PCLO PCNX2 PDE2A PDZD2 PGBD5 PHACTR1 PI4KA PLBD2 PLXNA4 POMT1 PPFIA4 PPM1L PPP3CA PRKCI PRR16 PSD PTCHD4 R3HDM1 RAB3C RALYL RASGEF1B RBFOX1 RBM44 RBMX2 RGS7 RIMS2 ROBO2 RORA RTN3 RXYLT1 RYR2 SCN8A SEPTIN3 SETBP1 SGCZ SHANK2 SHISA9 SLC16A10 SLC26A8 SLC35F3 SLC44A5 SMAD3 SNX32 SORBS1 SPHKAP SPMIP2 SRGAP3 SRRM3 ST6GALNAC5 STXBP5 STXBP5L SV2B SYNE1 SYT14 SYTL3 TAFA1 TENM2 THEMIS TMEM108 TMEM132D TMEM266 TMTC1 TOGARAM1 TRIM66 TTC3 UNC5A UNC5C UNC5D VPS13A XKR4 XKR6 ZNF804B ZNF831

Column: media-1.xlsx-TableS8_-_TableS8_Gene_module_l-Unnamed_22
Caption: From 11 marmosets (**TableS1**)
Genes (192): ABCB7 ABR ACCS ADAMTS2 AGFG1 AIG1 ALDH7A1 ANKRD13A ANO5 ARHGAP42 ARL15 ARRDC5 ATM ATXN1 BMP2 BMPR2 CACNA1A CASK CDHR3 CDK6 CDK8 CEP128 CEP89 CETN3 CFAP263 CHCHD3 CKAP4 CNEP1R1 CNOT9 CNTLN COL22A1 COL24A1 COPG2 CTNNA1 CUL5 CYB5B DAAM1 DENND4A DENND5B DENR DIXDC1 DLGAP3 DNAJC3 DOK3 DPYD DRC9 EBF1 EFCAB6 EI24 EIF4E3 ELF2 EML5 EMSY EPB41L1 FAM133B FAM20B FAM78B FOCAD GALR3 GARRE1 GCAT GDF11 GNAI2 GNRH1 GPANK1 HFM1 HMGCLL1 HNRNPR HSD17B12 JAM2 JPH4 KANSL1 KCNJ6 KCNS1 KCNS3 KIF13A KIF16B LIN54 LRPPRC MAPK8 MBTPS2 MCM6 MED13L MPP2 MPRIP MS4A6A MVK NCOA3 NDST3 NEBL NETO2 NINL NOL8 NOLC1 NR6A1 NUP210 PACRG PAFAH1B1 PDE6D PDGFRL PDZRN4 PEX1 PHC3 PHIP PHKG2 PITPNB PLEKHA8 PNKP PPARA PPM1E PPM1K PRKAA1 PRKG2 PRKRA PSME4 PTPRN2 PTPRR RAB3B RALGAPA2 RGS22 RILPL1 RNFT2 ROR1 RPP30 RUBCN RWDD3 SAMD8 SAP130 SBNO1 SDCCAG8 SEZ6L SKIL SLAIN2 SLAMF9 SLC10A7 SLC12A6 SLC22A5 SLC38A7 SLC44A2 SLC7A9 SNAP23 SNTB2 SOS1 SPOCK1 SPOP SPRED3 SREK1IP1 STX17 SYT16 TANGO6 TBC1D4 TBCA TCAIM TEAD1 TET2 TIGD5 TLE5 TMC1 TMEM150C TMEM164 TMEM245 TMLHE TMX3 TMX4 TNKS TOP6BL TRABD2B TRAPPC13 TRIM27 TRIM41 TTBK2 TTC17 TTC19 U2SURP UBE2Z UBE4B UBP1 UBR2 UBXN4 UHRF2 USP25 USP43 VPS45 WWC2 XPOT YIPF3 ZBTB38 ZNF410 ZRANB1 ZSCAN30 ZSWIM5 ZYG11B

Column: media-1.xlsx-TableS8_-_TableS8_Gene_module_l-Unnamed_23
Caption: From 11 marmosets (**TableS1**)
Genes (199): ABCB4 ACKR1 ACTA2 ACTG2 ADAMTSL2 ADCY4 ADGRL4 AFAP1L1 AGER ALDH1A2 ALPL ANO1 ANXA3 APCDD1 APOD ARSL ATP10A BCAM BICC1 BMP3 BMX BPGM BTNL9 C1QTNF2 C1QTNF7 C7 CA7 CACNA1S CALD1 CARD10 CARD11 CAVIN1 CAVIN2 CCL19 CCM2L CD93 CDH5 CEMIP CGNL1 CLIC2 CMBL COL11A2 COL15A1 COL1A1 COL1A2 COLEC11 COX4I2 CRABP1 CRABP2 CRISPLD2 CXCL12 CYP4F12 CYYR1 DCN EBF3 ECE1 EDNRA EFNB1 EGFL8 ERG ESYT2 ETS1 F10 FAM151A FAM167B FAM20A FBLN2 FBLN5 FCN3 FILIP1L FLT1 FMOD FOXF1 FOXF2 FOXS1 FZD6 GNG11 GREB1 GRK5 GZMA HIGD1B HSPB7 ICAM2 IL31RA ISYNA1 ITGA1 ITGA8 ITGB6 ITIH3 ITM2A JAG1 JCAD KANK3 KCNK5 KCTD15 KDR KIAA1755 KLF2 KRT14 LAMA1 LAMA2 LEPR LRRC17 LSR LUM MAMDC2 MAP3K20 MB MDFI MEDAG MFAP5 MPZL2 MRGPRF MSMP MSRB3 MUSTN1 MYCT1 MYH11 MYL9 NET1 NOS3 NOSTRIN OGN OLFML3 OSR1 PALMD PCOLCE PDE5A PDGFRB PHF2 PLA1A PNMT PODNL1 POGLUT3 POU6F2 PPP1R3B PRDM6 PRELP PRG4 PTGFR PTH1R PTN PTPRB RAMP3 RASL12 RBPMS REM1 RERGL RET RGS5 ROBO4 ROCK1 RRAD S100P SEMA3D SERPINC1 SFRP2 SIX2 SLC13A3 SLC16A5 SLC16A9 SLC19A3 SLC20A2 SLC22A2 SLC22A6 SLC2A1 SLC47A1 SLC6A13 SLC6A20 SLC7A11 SLCO1B1 SLPI SMAD6 SMTN SOX17 SPON2 SRARP STRA6 TBX15 TBX18 TBX2 TES TGFB1I1 TGFBR3 THSD4 TINAGL1 TM4SF18 TMED4 TMEM64 TNFRSF11B TNFRSF19 TNNC1 TSPAN18 UTRN VCAM1 VEGFC VWF WDR86 WFDC1

Column: media-1.xlsx-TableS8_-_TableS8_Gene_module_l-Unnamed_24
Caption: From 11 marmosets (**TableS1**)
Genes (135): ABL1 ACTR8 ADA2 ADAMTS6 ALG6 ANAPC10 ANGEL2 ANKRD6 APC ARHGAP30 ARHGAP8 ATF6B BAZ1B BBOF1 BBS9 BICD1 BID BLOC1S6 BYSL BZW2 C18orf21 CARM1 CASP3 CCDC51 CDK2AP2 CEPT1 CHD9 CPEB3 CRACR2B DKK2 DNAH5 DNAI7 DNASE1 DNER DOK4 DTX3 DYNC1I2 EEF1E1 EFS ELOF1 ELP4 EPHB2 ERF FAM107B FEZ2 GCNT1 GMDS GSC GSKIP HEATR5A HIRA HSDL2 IFFO2 IGDCC4 IKBKE ISG20L2 JAK2 JDP2 KDM6A KLHL41 KREMEN1 KRT2 LEMD2 LEO1 LHPP LRFN5 LUC7L3 MBD5 MCC MIPOL1 MLYCD MORF4L1 MYO1D NASP NIPBL NLN NRGN NUBP1 ODC1 OLFML1 ORMDL2 OSBPL3 P2RX4 PBRM1 PDE3A PHF6 PITPNM2 PNN PPP1R3F PREX2 RABGAP1 RANBP2 RASGRP4 RBM26 RFTN1 RSU1 SIRPB2 SLC27A1 SLC6A11 SLIT2 SMAD2 SMC3 SMG1 SNED1 SOX30 SRSF5 SSTR2 STC1 STPG2 SUDS3 TADA3 TAOK3 TBC1D22A TCTA TERB2 TFG TMPRSS7 TRIM68 TRMT1L TSTD2 TUBGCP4 TUFT1 TXNDC11 UBE2L3 UGGT2 VPS16 WDPCP WWOX XIAP ZC3HAV1 ZMYND19 ZNF354B ZNF467 ZNF521 ZSCAN12

Column: media-1.xlsx-TableS8_-_TableS8_Gene_module_l-Unnamed_25
Caption: From 11 marmosets (**TableS1**)
Genes (105): AARS2 ACTN4 ADAM22 ADAMTS19 AMPD3 ANGPT1 ARHGEF12 ARL6IP5 ASCC1 ATAD1 ATG14 ATPSCKMT BORCS5 BRAF CAMKV CDS2 CEP41 CLDN3 CNOT4 CPNE2 CTSG DLX5 DOK5 EPAS1 ERAP2 ERP44 EVC2 EXOSC10 FEM1C FKBPL GALT GATA2 GATAD2A GDA GFPT2 GPAT3 GPATCH2 HBM IL12RB1 INTS12 IPO4 ITGA2B ITGA6 ITPR2 JAK1 KIAA1614 KLHL21 KPNA4 LTF LTK MAP3K19 MGAT4B MMS19 MRPL48 MTCH2 NBL1 NFATC3 NKAPD1 OTOP3 PGPEP1L PIK3C2A PLPP1 PLVAP PLXDC2 POLK POU2F1 PPIE PPP3R1 PRMT7 PRPF3 PTGES PTGIS RCOR3 RPP14 RTTN SCML2 SEMA6C SHISA5 SIRT3 SKI SLC22A16 SLC25A44 SLC30A4 SMURF1 SNTG1 SPRYD7 SRGN STAMBP SULF1 TAOK2 TFAP2B THADA THSD7B TMEM209 TMEM38A TPP2 UBQLN1 UEVLD ULK4 WIPI1 WWP1 XPO5 ZNF546 ZNF609 ZNF621

Column: media-1.xlsx-TableS8_-_TableS8_Gene_module_l-Unnamed_26
Caption: From 11 marmosets (**TableS1**)
Genes (105): ACP2 ADRA1D ANP32B AOAH ARHGEF11 ARRB1 ASXL1 ATRAID AUH AURKAIP1 BCKDHB BMERB1 CASD1 CCNQ CHKB CLASRP CLK3 CMSS1 CMTM5 COL7A1 CWC25 CXCL16 DBNDD2 DCDC2 DDX39A DNAAF10 ECM2 EMC6 ETV2 EYS FBXO32 FOSL2 GON4L HDAC3 HECTD2 HERC2 HNRNPM ILDR2 ITSN1 KANK1 KIAA0930 KLHL27 KPTN LGALS8 LPIN2 MAP3K6 MAPKAP1 MKI67 MOB3B MPV17 MPZL1 MRPL14 MTNAP1 MXI1 NAA15 NELFCD NFKB2 NOL7 NR0B1 NR2C1 NSD1 NT5C3B NUP54 PCSK7 PGGHG PIGU PPEF1 PPP1R13B PSMD10 PTPN13 PYROXD2 RAB11A RASAL3 RELB REXO5 RNF216 RRH RSPH4A SAV1 SEMA4F SLC25A40 SLTM SNAPIN SORCS1 SOX15 SOX7 SP4 SPSB3 SRPK3 TBCCD1 TCTN1 TNNC2 TPK1 TREX2 TSC2 UBE3B USO1 USP39 UTP6 WDR74 WRNIP1 XPO7 ZNF622 ZNHIT3 ZSCAN21

Column: media-1.xlsx-TableS8_-_TableS8_Gene_module_l-Unnamed_27
Caption: From 11 marmosets (**TableS1**)
Genes (109): ABCA13 ABI1 ADAMTSL3 ADNP2 APOA4 APPL1 ASTN1 ATG4C ATP23 BRCC3 C5orf46 CLPB COBLL1 CPXM2 CRAT CSDE1 CUL9 DBN1 DCP1B DNASE2 EGLN1 EHBP1 ELP1 ERGIC2 EXOC4 EXT1 FEZ1 FMO4 FSIP2 GLRA3 GLS GNB1L GPC5 HIPK2 HK3 HLTF IL10 INO80C INSIG2 INTS4 IRF1 KDM5A KIF2A KLF7 KLHL3 LAMA4 LDB3 LHFPL3 LRCH3 MAN1B1 MARCHF1 MAST4 MCCC2 MCL1 MON2 MYO1E NAA30 NFIB NFKB1 NOS1AP NRF1 OGT PANK3 PATZ1 PCCA PLEKHM3 POLR2C PPFIA2 PPM1B PRRG1 PSMD5 RASEF RC3H2 RGS7BP RNGTT ROCK2 RWDD4 SBF2 SCAPER SELENOT SHROOM3 SLC16A7 SLC8A1 SLK SNRK SNX14 SOX5 SOX6 SPHK1 SPTBN1 SREK1 STK17A SYN3 SYNE2 TBC1D19 TMCO1 TMEM123 TOM1L2 TRABD TTLL7 UBR4 USP10 USPL1 WDR11 ZCWPW2 ZMYM3 ZNF337 ZNF668 ZNF699

Column: media-1.xlsx-TableS8_-_TableS8_Gene_module_l-Unnamed_28
Caption: From 11 marmosets (**TableS1**)
Genes (104): ABCD3 ACAT1 ADARB1 ADK AKAP10 ANO2 ARHGEF28 ARMC10 BFAR C14orf93 CA5A CCDC28A CCDC50 CCDC62 CDK5RAP2 CEP290 CLIC4 COQ5 CTU1 CYFIP1 CYP7B1 CYTH2 DARS1 DCUN1D2 DIDO1 DISC1 DNAAF4 EHMT1 EP300 EPB41 EXOC6 FANCA FARP2 GALK1 GIT2 GLT8D2 GNAI1 GREB1L HNRNPLL IFT27 INTS5 ITPR1 LARS2 LETM2 LETMD1 LPCAT3 LRSAM1 M6PR MLLT10 MMD2 MORN3 MTCL2 MTFMT NFRKB NLRP3 NUDCD1 NXN PARN PAXBP1 PDSS2 PHTF1 PHYKPL PLPPR4 POGZ POLR3F PPP1R12A PRKAB1 PRKAB2 PSMG4 PTPN1 REV3L RFC4 RNF10 RNF138 RUFY2 RUNX3 SACM1L SDCBP SHROOM4 SLC35D4 SLC38A2 SMG7 SNAPC2 STAT6 STAU1 STK40 STX12 TAMM41 TATDN3 THSD7A TLN1 TOLLIP TYW3 U2AF2 UBLCP1 UBR5 UMAD1 UROS USP53 USP6NL VCAN WDR31 ZBTB1 ZNF133

Column: media-1.xlsx-TableS8_-_TableS8_Gene_module_l-Unnamed_29
Caption: From 11 marmosets (**TableS1**)
Genes (99): ACTN1 ADAMTS16 AFAP1L2 ALDH4A1 ALDH5A1 AMOTL1 AP4S1 ARHGAP26 BCL11B BEND7 C8orf34 CBFB CCNT1 CCR1 CFAP210 CIBAR1 CNST CPLX2 CPSF7 CYP20A1 DCAF10 DCUN1D3 DDB2 DENND10 DGKI DPY19L3 DSG2 EFCAB7 EGFL6 EIF2AK2 EIF2D EML1 EPHA7 EPRS1 ERP27 FBN1 FBXO16 FRAS1 FSTL4 G2E3 GINS1 HGF INTS8 KCNN1 KRR1 KRTCAP3 LANCL2 LRCH2 LSG1 MAP9 MCU MRPS27 MSH4 MTARC2 MYL6B MYO5A NEDD4L NEMF NEXN NPFFR1 NXPE3 OSBPL6 PEX10 PIP4K2C PITPNA PLA2G12A PMEL POLD1 PPP1R9A PPP4R4 PRMT8 PRPH2 PRXL2A PSKH1 RANBP3L RBM17 RMND1 RNF150 RPGRIP1L RPS6KA5 RRP7A RXRG SCAMP1 SCN3B SH3BGRL2 SLC9B2 SLF1 SPAG17 STK11IP TCEA3 TERF2IP TLN2 TMEM192 TMOD1 TRAF3 WWP2 ZNF804A ZNFX1 ZSWIM8

Column: media-1.xlsx-TableS8_-_TableS8_Gene_module_l-Unnamed_30
Caption: From 11 marmosets (**TableS1**)
Genes (90): ABCC1 ABCG1 ACAD8 ACER2 ADD2 ANKZF1 ARID2 ARL5A ATF1 B3GNT8 C11orf58 C20orf96 CALM2 CCDC148 CCDC186 CCND3 CEP104 CFAP418 CPA2 CSMD2 DENND1B DIS3L E2F1 ETNK1 FAM222B FKBP15 HGSNAT IFT122 IL21R JMY KDM2A KLHL5 LTAP1 LZTFL1 MAF1 ME2 MED9 MGAT5 MMS22L MTHFD2L MTMR3 NEDD1 NEDD9 NFIC NIPAL3 NOL9 NOTUM NPRL3 NUAK2 NUP85 OVOL3 PABPC1 PAG1 PCSK6 PDZD4 PIDD1 PLCG1 PLEKHA3 PLGRKT PRXL2C PSTPIP2 RNF13 RPP40 RRN3 SCAP SCTR SEC24D SFMBT2 SIRT5 SLC23A1 SLC5A2 SLC9A8 SP110 SSH1 SYCP2 TATDN1 TBC1D9B TGFBR1 TIGAR TMED8 TMEM273 TTC12 UPF3B VPS54 WSCD2 ZBTB7B ZNF511 ZNF558 ZNF628 ZPBP

Column: media-1.xlsx-TableS8_-_TableS8_Gene_module_l-Unnamed_31
Caption: From 11 marmosets (**TableS1**)
Genes (87): ACADSB AFG1L AKT1 ALMS1 ASCC3 ATPAF2 BNIP1 CALCOCO1 CCR2 CD163L1 CDC23 CIMIP2B CIMIP4 CIZ1 COX19 CSNK1G1 CTR9 DERL1 DGKZ DHX16 EBNA1BP2 EMC8 FAF2 FAM76A FHOD1 FXN GRB14 HM13 IMPA1 KDM4C KIAA2013 LRP2BP LTA4H MPDZ MSRA MTG2 MTMR4 MUS81 NAA16 NAF1 NAXD NAXE NECTIN2 NFKBIB NIPSNAP1 NOVA2 NUP210L NVL PIGV POLQ POP4 PRELID1 PRMT2 PSTK PXDC1 RAB36 RBX1 RCHY1 RDH14 RECK RELCH RIC1 SCNM1 SEC22C SH3BP5 SLC25A13 SMAD7 SSH3 STK11 SYCE3 TADA2A TBC1D22B TMC5 TMEM68 TP53BP2 VKORC1 WASHC4 WDR83 WNT7A XAGE3 YIPF4 ZC3H15 ZC3H4 ZNF251 ZNF32 ZNF428 ZNF653

Column: media-1.xlsx-TableS8_-_TableS8_Gene_module_l-Unnamed_33
Caption: From 11 marmosets (**TableS1**)
Genes (62): ACY3 BRMS1 C10orf88 C1orf35 CAPS2 CEP76 CFAP119 CFAP53 CHAC2 CHTF18 CRYL1 CYTH4 DHTKD1 DMAP1 DUS2 DYNLL2 FIGN FKBP4 GTF3C6 IMMP1L KCNQ4 KDM6B LTBP4 MAP3K10 MCPH1 NEIL2 NKAIN1 OSBPL7 PAOX PDHB PEX26 PGM2L1 PHACTR4 PHLDB1 PLD2 PLPPR2 POP7 PPAT PRR7 RAD23A RBAK RLBP1 RNH1 SBF1 SELENOO SF3B3 SHISA8 SLBP SLC27A3 SNX4 SVIL SYF2 TRAF4 TRAK1 VDAC2 VWA3B YPEL3 ZC3H6 ZMAT3 ZNF143 ZNF26 ZRSR2

Column: media-1.xlsx-TableS8_-_TableS8_Gene_module_l-Unnamed_34
Caption: From 11 marmosets (**TableS1**)
Genes (67): ABCB11 ADAMTS17 ADCY5 ARAF ARMCX1 ARMH3 BRIP1 C1orf122 CALCOCO2 CARD14 CCDC166 CCR10 CDADC1 CDK2 CPA4 CPT1A CTU2 DNAH7 DTX2 DXO EXOC1 F2RL1 FARSB GLYCTK HSPBAP1 ICE2 IFT43 LAMTOR5 LRMDA MAU2 MICALL2 MPP3 MRPS26 MT1X NFX1 ODAD4 PACS2 PCED1A PCID2 PDE3B PEX2 PIR POT1 PPP4R1 RANGRF RBM15 SACK1B SAR1B SF1 SLC45A1 SPMIP10 SSU72 TAF6 TARBP2 TCF25 TFPT TIE1 TLR5 TMEM268 TRAK2 UROD WDR24 ZNF200 ZNF219 ZNF461 ZNF572 ZNRF1

Column: media-1.xlsx-TableS8_-_TableS8_Gene_module_l-Unnamed_35
Caption: From 11 marmosets (**TableS1**)
Genes (60): ACADS ACADVL AFG3L2 ARHGAP25 ARHGEF7 BTBD16 C2orf76 CAPNS1 CDH11 CHSY1 CSRP1 CTNNBL1 CUL4A D2HGDH EBPL F2 GID8 GLI3 GOLM2 GPD1 GTF2H5 HPN KPNB1 LMNTD1 MAN2A1 MED7 MORN2 MRPL12 MSTO1 MTX1 NME3 NRBP1 NSMCE2 OTUD6B PITPNM1 PLAA PLEKHA5 PLEKHG3 PPP2R3C RAP1GAP SEC14L5 SGO1 SLC12A4 SLC46A1 SNX22 SPOPL SRP54 SWT1 TERF1 TFB2M TJP3 TMEM229A TNFRSF6B TUBGCP2 VPS13D ZACN ZBED8L ZFP28 ZFPL1 ZNF276
